Paper: PMC6107513 (part 3 of 3)
Source: Rummagene, which extracts columns of genes from supplementary tables. Genes are given as human symbols even where the study used another organism, and not in the table's order.

Column: 41467_2018_5728_MOESM4_ESM.xlsx-RING1B_target_genes-T47D
Caption: potential target genes to the SEs containing RING1B based on proximity and retrieved 561, **2**  Supplementary Data 1
Genes (2175): ABCA12, ABCA13, ABCA5, ABCB4, ABCB5, ABCC1, ABCC11, ABCC12, ABCC4, ABCC9, ABCD2, ABCF1, ABHD17C, ABHD2, ABI3BP, ABLIM1, ABRA, ABTB2, ABTB3, ACADSB, ACKR2, ACOX2, ACOX3, ACP6, ACSM1, ACSS3, ACTA2, ACTN4, ACTRT3, ACVR1C, ADAM19, ADAMTS12, ADAMTS16, ADAMTS17, ADAMTS19, ADAMTS6, ADAMTSL3, ADARB2, ADAT3, ADCY2, ADD1, ADGRF1, ADGRF5, ADGRG2, ADGRL2, ADGRV1, ADK, ADSS2, AFDN, AFF1, AFF3, AGAP1, AGBL1, AGMO, AGO1, AGR2, AGR3, AGTPBP1, AHCYL1, AHCYL2, AHNAK, AHR, AIDA, AIM2, AK2, AKAP10, AKAP6, AKAP9, AKR1C2, AKR1C3, AKR1C4, AKT3, AKTIP, ALDH3A2, ALDH3B2, ALG10, ALG14, ALK, ALKBH3, ALOX5, ALX1, AMD1, AMFR, AMN1, AMOTL1, AMTN, ANGPT1, ANK1, ANK3, ANKFN1, ANKRD17, ANKRD22, ANKRD30B, ANKRD42, ANKRD60, ANKS1A, ANKS1B, ANKUB1, ANO3, ANO4, ANO6, ANOS1, ANXA13, ANXA9, AOAH, AOPEP, AP1B1, AP2B1, APBB2, APH1B, APIP, APOBEC4, APOL6, APOO, APP, AQP11, AQP9, AQR, AR, ARB2A, ARHGAP10, ARHGAP11B, ARHGAP15, ARHGAP21, ARHGAP25, ARHGAP26, ARHGAP32, ARHGAP35, ARHGAP40, ARHGAP42, ARHGEF11, ARHGEF18, ARHGEF19, ARHGEF26, ARHGEF28, ARHGEF3, ARHGEF38, ARHGEF7, ARID1A, ARID1B, ARID2, ARID3C, ARID5B, ARL15, ARL3, ARMC3, ARMH1, ARMH3, ARMH4, ARRB1, ARSG, ARSJ, ART3, ASAP1, ASAP3, ASB15, ASCC2, ASPA, ASPH, ASTN2, ATF3, ATF7, ATG10, ATIC, ATL1, ATL3, ATP10A, ATP10B, ATP13A4, ATP13A5, ATP2A2, ATP2C1, ATP6V0D2, ATP6V1B2, ATP8A2, ATP8B1, ATRAID, ATRN, ATXN1, ATXN10, ATXN7L1, AUH, AUTS2, AVEN, AVL9, AXDND1, B3GALT5, BAALC, BAAT, BACH2, BAGE3, BAGE4, BAGE5, BANK1, BASP1, BATF, BBIP1, BBS9, BCAR3, BCAS1, BCAS3, BCL11A, BCL11B, BCL2L1, BCL6, BCL9, BCO1, BCO2, BCOR, BDNF, BEND7, BEST3, BFSP1, BFSP2, BHLHE41, BICC1, BIRC2, BLMH, BLOC1S5, BLTP3B, BLVRA, BMAL1, BMAL2, BMI1, BMP6, BMPER, BMPR1B, BNIPL, BPNT2, BRDT, BRINP2, BRINP3, BRMS1L, BSG, BSPH1, BTBD7, BTBD9, BTRC, BZW2, C10orf53, C10orf67, C10orf88, C11orf68, C12orf75, C14orf132, C14orf39, C18orf63, C1QTNF6, C1orf21, C21orf91, C2CD2, C2CD3, C3orf70, C4BPA, C4orf51, C5, C5orf46, C6orf132, C7orf25, C8orf34, C8orf44-SGK3, CA12, CA8, CAB39L, CABCOCO1, CABLES1, CACNA1B, CACNA1C, CACNA1D, CACNA1I, CACNA2D1, CACNA2D3, CACNB2, CACNB4, CADM1, CADM2, CADM3, CADPS2, CALCOCO2, CALD1, CALHM6, CALN1, CAMK1D, CAMK1G, CAMTA1, CAP2, CAPS2, CAPZA2, CAPZB, CARD6, CARMIL1, CASP7, CAST, CASZ1, CATSPERE, CBLC, CBLN2, CBX8, CC2D2B, CCDC117, CCDC146, CCDC148, CCDC15, CCDC152, CCDC159, CCDC170, CCDC172, CCDC190, CCDC192, CCDC198, CCDC3, CCDC38, CCDC39, CCDC6, CCDC82, CCDC83, CCDC88C, CCDC93, CCL28, CCN4, CCNE2, CCNG2, CCP110, CCR2, CCR6, CCSER1, CCSER2, CD101, CD247, CD36, CD38, CD44, CD86, CD9, CDC14A, CDC20B, CDC42EP4, CDC42SE1, CDH1, CDH13, CDH18, CDH7, CDK17, CDK19, CDK5RAP2, CDK6, CDKL1, CDKL3, CDON, CDS1, CDYL2, CEACAM21, CELF1, CELSR1, CENPF, CEP112, CEP126, CEP135, CEP152, CEP290, CEP85L, CERKL, CERS5, CERS6, CFAP206, CFAP418, CFAP45, CFAP54, CFAP61, CFAP65, CFAP74, CFAP77, CGGBP1, CGN, CGNL1, CHCHD7, CHD2, CHD3, CHD6, CHD7, CHEK1, CHI3L2, CHL1, CHN1, CHN2, CHORDC1, CHRM5, CHST11, CHTF18, CHURC1-FNTB, CIB4, CIMAP2, CIPC, CIT, CITED2, CLCA2, CLCN3, CLDN10, CLDN14, CLDN25, CLDN8, CLDN9, CLIP4, CLMN, CLMP, CLPSL1, CLVS1, CLYBL, CMTM7, CMYA5, CNBD1, CNGB3, CNIH1, CNNM1, CNOT2, CNPY1, CNST, CNTN1, CNTNAP2, CNTRL, COBLL1, COG5, COL12A1, COL14A1, COL15A1, COL18A1, COL26A1, COL28A1, COL4A1, COL4A2, COL4A6, COL6A3, COLEC10, COLGALT2, COMMD3-BMI1, COQ8B, CORIN, CORO1C, CORO2A, CORO7, CORO7-PAM16, COX16, COX6C, CPA4, CPA6, CPAMD8, CPE, CPEB1, CPEB3, CPEB4, CPED1, CPM, CPQ, CPVL, CR1, CR1L, CR2, CRACDL, CRACR2B, CRADD, CRB1, CREB5, CREG1, CRIM1, CRKL, CRLF2, CRPPA, CRY1, CRYGS, CRYM, CSF1R, CSMD1, CSNK1A1L, CSNK1G2, CSTF2T, CTBP2, CTDSPL, CTIF, CTNNA1, CTNNA3, CTNNAL1, CTNNB1, CTNNBIP1, CTNNBL1, CTNND1, CTNND2, CTPS2, CTSH, CUBN, CUEDC1, CUL3, CYP19A1, CYP3A43, CYP4X1, CYP7B1, DAAM1, DAB2IP, DACT1, DAZL, DBX2, DCAF5, DCDC1, DCDC2C, DCLK2, DCTN3, DCUN1D3, DDAH1, DDR2, DDX1, DDX10, DDX25, DDX52, DEFB125, DEFB129, DEK, DENND1B, DEPDC1, DEPDC7, DEUP1, DGAT2, DGKB, DGKE, DGLUCY, DHCR24, DHRS3, DIAPH1, DIP2B, DIP2C, DIS3L2, DISC1, DIXDC1, DLG1, DLG2, DLG5, DLGAP1, DLGAP2, DMAC2L, DMRT1, DNAAF11, DNAAF4, DNAH11, DNAH12, DNAH14, DNAH5, DNAH8, DNAI1, DNAJA2, DNAJC1, DNAJC10, DNAJC17, DNAJC5B, DNAL1, DNM3, DNMBP, DNMT1, DOCK10, DOCK3, DOCK8, DOCK9, DOK5, DOP1B, DPY19L1, DPYD, DPYS, DRAM1, DRAP1, DRC8, DSC1, DSCAM, DST, DSTN, DTD2, DTHD1, DTNB, DYRK1A, DYSF, EBAG9, EBF1, EBF2, ECE1, ECH1, ECT2L, EDN1, EEA1, EEFSEC, EEIG1, EFCAB11, EFCAB13, EFCAB14, EFCAB3, EFCAB5, EFCAB6, EFNA5, EFNB2, EFS, EGF, EGFR, EGLN3, EHBP1, EHF, EIF2AK4, EIF2B2, EIF3F, EIF3H, ELAPOR1, ELAPOR2, ELF1, ELL, ELMO1, ELMOD1, ELOVL2, ELOVL5, ELOVL6, ELOVL7, ELP4, EMC2, EML5, EMX1, ENAH, ENDOU, ENOX1, ENPP1, ENPP2, ENTHD1, ENTPD1, ENTPD2, EPAS1, EPB41L4A, EPB41L5, EPHA6, EPHB2, EPN2, EPS15L1, ERBB3, ERBB4, ERC1, ERC2, ERCC6, ERGIC2, ERICH3, ERMP1, ERN1, ERP27, ERRFI1, ESR1, ESR2, ESRP2, ESRRG, ETFA, ETV1, ETV5, ETV6, EVA1A, EXOSC7, EXPH5, EXT1, EXT2, EYA1, EYA2, EYS, EZH1, F11, F11R, F2RL2, F5, FAM107A, FAM107B, FAM110A, FAM110B, FAM114A1, FAM114A2, FAM135A, FAM13A, FAM13C, FAM151B, FAM168A, FAM174B, FAM184B, FAM20A, FAM221A, FAM78B, FAM81A, FAM91A1, FAR2, FARP1, FARS2, FAT1, FAT3, FBN2, FBP1, FBRS, FBXL14, FBXL2, FBXO10, FBXO15, FBXO22, FBXO32, FBXO34, FBXW11, FBXW8, FCGR2B, FCHO2, FCRL4, FCRL6, FEM1B, FEM1C, FER1L6, FETUB, FGF12, FGF14, FGFR2, FHIT, FHL2, FHOD3, FIRRM, FKBP5, FKTN, FLNB, FLRT2, FLT1, FMN1, FMN2, FMNL3, FMO2, FMO4, FNBP1L, FNDC3B, FOLH1, FOXD1, FOXI3, FOXN1, FOXN3, FPGT-TNNI3K, FPR3, FRA10AC1, FREM2, FRMD3, FRMD4A, FRMD4B, FRMD5, FRMD6, FRRS1, FRS2, FRY, FSIP1, FTO, FUT9, FXYD5, FYB2, GAB1, GAB2, GABPB1, GABRG3, GADL1, GAGE10, GALNT10, GALNT17, GALNT18, GALNT7, GALNTL6, GAPVD1, GAREM1, GARNL3, GAS1, GAS2, GAS7, GATA4, GBF1, GC, GCLC, GCOM1, GFRA1, GGA1, GHR, GJA3, GLB1, GLB1L2, GLB1L3, GLCCI1, GLI3, GLRA2, GLT8D2, GLTP, GLYATL1, GMFB, GNA13, GNA14, GNAI1, GNAI3, GNAL, GNAO1, GNAS, GNAT3, GNB1L, GNB4, GNE, GNG12, GNG2, GNG7, GOLGA5, GOLGA7, GOLPH3, GORASP2, GOSR2, GPC5, GPC6, GPHN, GPM6B, GPR156, GPR158, GPR180, GPR65, GPR87, GPX8, GRAMD2B, GRB10, GRB14, GRB7, GREB1, GREM1, GREM2, GRHL1, GRHL2, GRIA2, GRIA3, GRIA4, GRIK1, GRIK4, GRIP1, GRM3, GSK3B, GTF3C3, GTSF1, GUCY1A2, GYG2, GYS2, H2AC21, H2BC21, HAO1, HAO2, HAS2, HDAC8, HDAC9, HEBP2, HECW1, HECW2, HEPHL1, HERC2, HEY1, HGD, HGF, HHAT, HIP1, HIP1R, HIPK1, HIPK2, HIVEP1, HIVEP2, HIVEP3, HK1, HLF, HMCN1, HMGA2, HMGB1, HMHB1, HNF1B, HOATZ, HOOK1, HOPX, HOXA3, HOXB2, HPSE2, HS6ST3, HSD11B1, HSD17B12, HSD17B4, HSF2BP, HSF5, HSPA14, HTR3B, HTR4, HTT, HYCC2, HYDIN, HYPK, ICE1, ICE2, IFNAR2, IFT122, IFT140, IFT25, IFT43, IFTAP, IGF1, IGF1R, IGF2BP1, IGF2BP2, IGF2BP3, IGFBP4, IGSF3, IGSF9, IKZF1, IKZF3, IL12RB2, IL16, IL19, IL1R1, IL1RAP, IL26, ILDR2, IMMP2L, INHBA, INPP4B, INSM2, INTS7, INTS8, IP6K3, IPMK, IPPK, IQCJ, IQCJ-SCHIP1, IQGAP1, IQGAP2, IQSEC1, IRAG2, IRAK3, IRF4, ITGA1, ITGA10, ITGA2, ITGB1, ITGB5, ITK, ITM2B, ITPK1, ITPKB, ITPKC, ITPR1, ITPR2, ITPRIPL2, ITSN1, IVD, IVL, JADE3, JAKMIP1, JAKMIP2, JAM2, JAM3, JARID2, JAZF1, JHY, JOSD1, JPH1, JPH2, JRKL, KALRN, KANSL1, KAT7, KAT8, KCNAB1, KCNAB2, KCNB2, KCNG2, KCNH1, KCNH5, KCNH8, KCNJ16, KCNK2, KCNMA1, KCNMB2, KCNN2, KCNQ5, KCNT2, KCNU1, KCTD1, KCTD16, KCTD3, KDM2A, KDM2B, KDM3A, KDM4B, KDM4C, KIAA0040, KIAA0586, KIAA0825, KIAA1217, KIF13B, KIF16B, KIF17, KIF1B, KIF26B, KIF6, KIFAP3, KIR2DL4, KITLG, KLF12, KLF14, KLF5, KLHL14, KLHL2, KLRC4-KLRK1, KMO, KNTC1, KREMEN1, KRT10, KRT7, KRT8, KRTAP2-2, KRTAP3-1, KYNU, LACTB2, LAIR1, LAMA2, LAMB1, LAMB4, LAMC1, LAMC2, LARP4B, LAS1L, LCMT1, LCOR, LCP1, LDLRAD3, LDLRAD4, LEF1, LEKR1, LEMD1, LEMD3, LEPROT, LGALS13, LGALS8, LGI1, LGR4, LGR5, LHFPL2, LHPP, LIFR, LIMA1, LIMK2, LIMS1, LIN28A, LIN28B, LIN52, LIN7A, LINGO2, LIPA, LITAF, LIX1, LMCD1, LMNA, LMO2, LMO7, LMTK2, LNP1, LNPEP, LNX1, LONRF3, LPCAT3, LPO, LPP, LRFN5, LRIG1, LRIG2, LRIG3, LRMDA, LRP10, LRP2, LRRC1, LRRC28, LRRC31, LRRC4C, LRRC72, LRRFIP2, LRRIQ1, LRRK2, LRRN1, LRRTM3, LRTM3, LRTOMT, LSM14A, LSMEM1, LTBP1, LUM, LURAP1L, LUZP2, LYPD6, LYPLAL1, LYZL2, LZIC, MACC1, MACF1, MACO1, MACROD1, MACROD2, MAEL, MAGI1, MAGI2, MAL2, MALRD1, MAML2, MAML3, MAN2A1, MANBA, MAOA, MAP2, MAP2K5, MAP2K6, MAP3K1, MAP3K13, MAP3K5, MAP7D2, MAPK10, MAPK8, MAPKAP1, MAPT, MARK1, MARK2, MAST4, MAT1A, MAX, MBNL2, MBOAT1, MCAT, MCC, MCCC2, MCEE, MCF2L, MCF2L2, MCTP1, MDGA2, MDN1, ME1, ME3, MECOM, MECP2, MECR, MED12L, MED13, MED13L, MED26, MED6, MEF2C, MEGF10, MEGF9, MEIKIN, MEOX2, MEP1A, MERTK, METRNL, METTL21C, MGAT4C, MGP, MGRN1, MICAL2, MICAL3, MICB, MID1, MIDEAS, MIPOL1, MITD1, MKRN3, MLLT11, MLLT3, MLLT6, MLPH, MMP16, MMP20, MNAT1, MOCS1, MOSMO, MOV10, MPDZ, MPHOSPH10, MPHOSPH6, MPP7, MPPED2, MR1, MREG, MRPL3, MRPL30, MRPL45, MRTFB, MS4A1, MS4A12, MS4A4A, MS4A6E, MSI2, MSRB3, MTA1, MTA3, MTFMT, MTHFD2, MTMR1, MTMR2, MTNR1A, MTPN, MUC19, MUCL1, MUSK, MVB12B, MYB, MYBPC1, MYH15, MYH8, MYLK4, MYNN, MYO10, MYO16, MYO1B, MYO1E, MYO5A, MYO5B, MYO9A, MYO9B, MYOF, MYOM2, MYPN, MYRFL, MYRIP, MYZAP, N4BP3, NAALAD2, NAALADL2, NALCN, NALF1, NAV2, NAV3, NAXD, NBPF10, NBPF20, NBPF9, NCALD, NCAM2, NCEH1, NCK2, NCKAP1L, NCKAP5, NCKAP5L, NCOA2, NCOA3, NCOA7, NCOR2, NDNF, NDST1, NECTIN3, NECTIN4, NEDD4L, NEK1, NEK10, NEK7, NELL1, NELL2, NEO1, NET1, NF1, NFATC4, NFE2L2, NFIB, NFKBIZ, NFX1, NFYC, NHERF1, NHLH2, NIBAN1, NID2, NIPBL, NKAIN3, NLGN1, NLK, NLN, NME6, NMNAT1, NMNAT2, NNT, NOD2, NOL4, NOS1AP, NOVA1, NOXRED1, NPAS3, NPDC1, NPSR1, NPY, NR1H4, NR2F2, NR5A2, NR6A1, NRCAM, NRG2, NRG3, NRK, NRXN1, NRXN3, NSMCE1, NTM, NTN4, NUCKS1, NUDT3, NUMA1, NUP93, NXPH1, NYAP2, OAS1, OBSCN, OC90, OCLN, ODAPH, ODF4, OLFML3, OLIG1, OOSP2, OPA1, OPCML, OR10G7, OR2K2, OR4N4, OSBPL10, OSBPL1A, OSBPL3, OSBPL8, OVOL2, OXCT1, OXR1, OXSR1, P2RY6, P3H2, PACS1, PAG1, PAK2, PALLD, PALM2AKAP2, PALS1, PAM, PAPPA, PARD6G, PARL, PARN, PARVA, PATE1, PATE4, PATJ, PAWR, PAX3, PAX7, PBX1, PBX3, PCBP3, PCCA, PCDH15, PCDHB10, PCDHB11, PCDHB6, PCDHB9, PCED1B, PCF11, PCGF5, PCLO, PCNX2, PCOLCE2, PDCD10, PDCD2, PDE11A, PDE1C, PDE4B, PDE4D, PDE4DIP, PDE6C, PDE7A, PDE8A, PDGFB, PDIA5, PDLIM5, PDPR, PDSS1, PDXDC1, PDZD2, PDZRN4, PEAK1, PEBP4, PELO, PEX14, PEX5L, PFKFB2, PFKM, PFN2, PGCKA1, PGK1, PGLYRP4, PGM2L1, PGM5, PGR, PGS1, PHACTR1, PHACTR2, PHEX, PHF20, PHF20L1, PHF24, PHLDB1, PHYHIPL, PI4K2B, PICALM, PIK3AP1, PIK3C2B, PIK3R1, PIP4K2A, PIP4P2, PIP5K1B, PKD2L2, PKHD1, PKHD1L1, PKIA, PKIB, PKP2, PLA2G2F, PLA2G4A, PLAAT1, PLAAT2, PLAAT3, PLAAT4, PLAAT5, PLAG1, PLAGL1, PLCB1, PLCE1, PLD1, PLD5, PLEKHA7, PLEKHF1, PLEKHG1, PLEKHG7, PLEKHM3, PLXNB2, PLXNC1, PMP2, POC1B, PODXL, POGLUT3, POLR3E, POMT2, PON3, POU2AF2, POU2AF3, POU2F1, POU2F2, POU2F3, POU6F2, PPA1, PPARD, PPARG, PPAT, PPFIA2, PPFIA3, PPFIBP1, PPFIBP2, PPM1H, PPM1L, PPME1, PPP1R12B, PPP1R13B, PPP1R14C, PPP1R36, PPP1R37, PPP1R3C, PPP1R3F, PPP2R2A, PPP2R5C, PPP2R5E, PRC1, PRDM2, PRDM5, PREP, PREX1, PREX2, PRICKLE4, PRIM2, PRKAB2, PRKAR1A, PRKCA, PRKCB, PRKCE, PRKCH, PRKCQ, PRKD1, PRKG1, PRLR, PRMT3, PROM1, PROX1, PRPF18, PRR16, PRR18, PRR5L, PRSS22, PRSS23, PRSS27, PRTG, PSD3, PSG9, PSKH2, PTEN, PTGER3, PTGER4, PTK2, PTK2B, PTP4A2, PTPN14, PTPN3, PTPRB, PTPRC, PTPRJ, PTPRN2, PTPRO, PTPRR, PUM1, PWWP2B, PXDN, PXDNL, PXK, QDPR, QSER1, QTMAN, RAB15, RAB18, RAB23, RAB29, RAB2A, RAB30, RAB31, RAB36, RAB3C, RABGAP1L, RABL3, RAD21L1, RAD23B, RAD51B, RAD54B, RAD9B, RAG2, RALB, RALGAPA1, RALGAPA2, RALGAPB, RALGPS1, RALYL, RANBP3L, RANGAP1, RAPGEF4, RAPGEF5, RAPGEFL1, RARA, RARB, RASA3, RASAL2, RASEF, RASGRF2, RASSF8, RB1CC1, RBBP7, RBBP8NL, RBFOX1, RBFOX3, RBKS, RBM18, RBM20, RBM47, RBMS3, RBPMS, RCAN1, RCAN2, RCC2, RCSD1, RD3L, REC114, REEP3, RERE, RERG, RFC4, RFX6, RGL1, RGL2, RGS12, RGS13, RGS22, RGS6, RHAG, RHOBTB1, RHOBTB3, RHOV, RIMS1, RIMS2, RIOK2, RIT1, RIT2, RMND1, RNASE11, RNASE12, RNF121, RNF128, RNF130, RNF144B, RNF170, RNF180, RNF182, RNF216, RNF217, RNF223, RNLS, ROBO2, ROR1, ROR2, RORA, RORB, RPA3, RPH3A, RPP30, RPRD1B, RPS10-NUDT3, RPS6KA5, RPS7, RREB1, RSF1, RSRC1, RTL10, RTN1, RTN4RL1, RUNX1, RUNX1T1, RUNX2, RUSC2, RXFP2, RXFP3, RXRA, RYR2, RYR3, S100A10, SAMD11, SAMD12, SAMD13, SAMD4A, SATB1, SBF2, SBSPON, SC5D, SCAMP4, SCAPER, SCG3, SCHIP1, SCIMP, SCIN, SCMH1, SCML1, SCN3A, SCN8A, SCOC, SCRN1, SCTR, SCYL3, SDC4, SDHAF3, SDK1, SDK2, SDR9C7, SEC14L6, SEC22B, SEL1L, SELENOP, SEMA3A, SEMA3C, SEMA3D, SEMA3E, SEMA6A, SEMA6D, SEMG2, SENP1, SERGEF, SERINC3, SERINC4, SERINC5, SERPINA1, SERPINI1, SETD5, SFI1, SFMBT2, SGK3, SGMS1, SGMS2, SGSM2, SGSM3, SH3GL3, SH3GLB2, SH3PXD2A, SH3PXD2B, SH3RF2, SH3TC2, SHB, SHC3, SHC4, SHISA9, SHOC1, SHOX, SHOX2, SHROOM2, SHROOM3, SHTN1, SIAH1, SIAH2, SIDT2, SIK3, SIL1, SIM1, SINHCAF, SIPA1L1, SIPA1L3, SKAP1, SKAP2, SKP2, SLC10A6, SLC11A2, SLC14A2, SLC15A3, SLC16A11, SLC16A12, SLC17A4, SLC1A2, SLC1A3, SLC1A7, SLC22A16, SLC22A23, SLC24A3, SLC25A17, SLC25A21, SLC25A24, SLC25A33, SLC26A7, SLC2A1, SLC2A13, SLC2A2, SLC2A9, SLC30A8, SLC31A1, SLC35D4, SLC35E2B, SLC35F3, SLC36A2, SLC37A1, SLC38A1, SLC38A11, SLC38A4, SLC38A9, SLC39A11, SLC44A1, SLC4A10, SLC5A6, SLC6A20, SLC7A14, SLC7A2, SLC9A1, SLC9A2, SLC9C2, SLCO1A2, SLCO5A1, SMAD7, SMAGP, SMARCA2, SMARCC1, SMARCD2, SMCHD1, SMCO2, SMG7, SMIM14, SMIM3, SMOC2, SMPX, SMS, SMYD2, SMYD3, SNAP29, SND1, SNRNP27, SNRPB2, SNTB1, SNX18, SNX19, SNX24, SNX27, SNX29, SNX30, SOCS2, SOCS6, SORBS2, SORL1, SOSTDC1, SOX5, SOX6, SP140L, SPAG1, SPAG16, SPAG17, SPATA16, SPATA17, SPECC1L, SPI1, SPINK14, SPINK5, SPINT1, SPNS2, SPOCK3, SPOP, SPP1, SPRED2, SPTBN1, SPTLC2, SPX, SQOR, SRD5A2, SRD5A3, SREBF2, SRFBP1, SRGAP1, SRGAP3, SRI, SRPK1, SSBP2, SSPN, ST18, ST20-MTHFS, ST3GAL1, ST3GAL3, ST3GAL4, ST6GAL1, ST8SIA6, STAG1, STARD13, STAU2, STK3, STK32A, STK33, STK38L, STMN2, STMND1, STN1, STOM, STON2, STRBP, STRN, STS, STX16, STX8, STXBP5, STXBP6, STYX, SUCO, SUGCT, SULF1, SULF2, SUMF1, SUMF2, SUSD5, SUSD6, SV2B, SV2C, SVOPL, SWAP70, SYBU, SYCP2, SYN2, SYNE2, SYNJ2, SYNJ2BP-COX16, SYP, SYT1, SYT14, SYTL2, TACC1, TACC2, TACR1, TACSTD2, TADA2A, TAF4B, TAFA2, TAGAP, TAL1, TANC2, TANK, TARBP1, TARS3, TASOR, TASP1, TATDN1, TBC1D15, TBCD, TBCEL, TBCK, TBL1X, TBL1XR1, TBPL2, TBX19, TBX20, TBX5, TC2N, TCERG1, TCERG1L, TCF12, TCF21, TCF4, TCF7L1, TDRD12, TDRD9, TEAD1, TEAD3, TECR, TECTA, TEKT1, TEKT5, TEN1, TENM2, TENM4, TESK2, TESPA1, TET3, TEX14, TFAP2B, TFAP2C, TGFB2, TGFBR2, TGFBRAP1, TGM6, THADA, THAP2, THBS4, THOC5, THRAP3, THRB, THSD4, THSD7A, THSD7B, TIGD6, TIMM23B, TIPARP, TJP1, TJP2, TLCD5, TLE1, TLE3, TLN2, TLR5, TM7SF3, TMBIM4, TMC1, TMC2, TMCC1, TMCO4, TMED1, TMED3, TMED9, TMEFF2, TMEM116, TMEM132B, TMEM132D, TMEM135, TMEM150B, TMEM164, TMEM168, TMEM170B, TMEM178A, TMEM205, TMEM210, TMEM229B, TMEM245, TMEM254, TMEM255B, TMEM267, TMEM268, TMEM38B, TMEM45B, TMEM62, TMEM63A, TMEM97, TMEM98, TMPRSS12, TMPRSS13, TMPRSS15, TMSB4X, TMT1A, TMTC1, TMTC2, TNFRSF13B, TNFRSF19, TNFSF13B, TNFSF15, TNFSF8, TNIK, TNNI3K, TNPO3, TNR, TNRC6B, TOP1, TOX, TP53BP1, TP63, TP73, TPD52L1, TPH2, TPK1, TPM3, TPM4, TPRG1, TRA2B, TRAM2, TRANK1, TRAPPC9, TRDMT1, TRERF1, TRIM34, TRIM44, TRIM55, TRIM6, TRIM6-TRIM34, TRIM62, TRIM69, TRIM9, TRIO, TRMO, TRPC4, TRPM1, TRPM8, TRPS1, TRPV5, TSC1, TSC22D3, TSFM, TSHR, TSHZ2, TSKU, TSLIG3B, TSPAN19, TSPAN5, TTBK2, TTC12, TTC13, TTC23L, TTC3, TTC39A, TTC39C, TTC6, TTC7B, TTLL5, TTN, TUBB8, TUBGCP5, TXNRD1, TYR, TYRP1, UAP1, UBE2E2, UBE2U, UBE4A, UBN2, UBR5, UCK2, UGT8, ULK4, UMAD1, UNC13C, UNC13D, UNC5D, UNC79, URB1, USH2A, USP10, USP3, USP44, USP6NL, USP9X, UST, UTP11, UTP20, UTP25, UTRN, UVRAG, VAMP3, VAV2, VAV3, VCAN, VCF2, VDAC1, VEGFC, VEPH1, VEZF1, VEZT, VIPAS39, VIRMA, VMP1, VPS29, VPS37B, VPS37C, VPS41, VSNL1, VWA1, VWA5A, VWDE, WBP1L, WDFY2, WDPCP, WDR64, WIF1, WIPF3, WIPI1, WNT8B, WT1, WWC1, WWC3, WWOX, WWP1, XKR9, XPR1, XRCC4, YAE1, YIPF1, YLPM1, ZBTB16, ZBTB18, ZBTB2, ZBTB34, ZBTB38, ZBTB40, ZBTB42, ZBTB7B, ZBTB7C, ZC3H11D, ZCCHC7, ZDHHC11, ZDHHC2, ZEB1, ZFAND3, ZFC3H1, ZFHX4, ZFPM2, ZFYVE16, ZHX2, ZHX3, ZMAT4, ZMIZ1, ZMYND11, ZNF107, ZNF12, ZNF197, ZNF22, ZNF281, ZNF33B, ZNF341, ZNF365, ZNF366, ZNF385A, ZNF395, ZNF423, ZNF462, ZNF521, ZNF552, ZNF581, ZNF605, ZNF608, ZNF618, ZNF704, ZNF726, ZNF804A, ZNF827, ZNF92, ZNRF1, ZNRF2, ZPBP2, ZSWIM3, ZSWIM6, ZYG11A
